Paper: PMC3917846
Source: Rummagene, which extracts columns of genes from supplementary tables. Genes are given as human symbols even where the study used another organism, and not in the table's order.

Column: pone.0087201.s003.xlsx-Table_S1-Symbol
Caption: differences in the expression pattern in Ames vs. Sterne infected AMs (Figure 4 & **Table S1**)  Hierarchical clustering of the microarray data. Tab “Data” is the underlying data for Figure 4. Explanation of the column headings in Tab “Data” can be found in the tab named “Description”.(XLSX)  Click here for additional data file
Genes (472): CREM, CAMK2G, IRAK2, FGL2, GFPT2, EVI2B, IRF8, SERPINB9, MITF, AMMECR1, ECT2, CTTNBP2, NRP1, GCLC, RPS27A, BCL2L11, MMP14, ACBD6, GNRH1, STX6, ATP10A, FZD7, SNAP25, EAF2, BAAT, STIM2, SNTB1, DAB2, SCG3, RIOX2, CYP7A1, HBP1, POR, MRPL39, DUSP6, PGM2L1, IL36G, ACTL6A, ARL4C, PDE3B, PLAC8, METTL3, MIA2, CRBN, SNN, NLRC4, CASP1, SPRY2, ANKRD10, MID1IP1, DAPP1, NFIB, MOCOS, ZNF569, SRSF12, SGTB, ZNF627, USP13, CHEK2, GPR65, GNG11, AMIGO2, HNRNPD, PRF1, ZNF708, CDK9, TAGAP, SLC29A3, CD69, L3MBTL3, ANLN, PMAIP1, TNFRSF9, OLR1, IL6, PCNX4, CHST2, GLUL, TNFAIP8, SPATA13, SOCS2, NMD3, MARCKSL1, TSC22D3, SLC4A7, MERTK, FAIM, NEDD4L, CBX5, PTGS2, ULK2, ZYX, THBS1, HHEX, TNFRSF21, ATP2A3, PCF11, GPR34, HSD11B1, CCL20, ETS1, MKRN1, USP30, FRMD4B, ID2, TRIM5, HR, CLEC7A, CDR2, BCL3, CLCF1, MLLT11, IFNAR2, ZNF165, RHOU, PPP1R10, CYP2B6, LILRB4, CACNB4, SLC1A2, TRAF1, CCL8, ZNF189, GPR183, SEPSECS, CD2AP, SCAPER, RNF183, RORA, SLA, PRR5L, MRE11, TNF, CCDC14, LRRC8C, GDF15, SLC11A2, SNX16, DCN, IL17RB, NAMPT, CASP12, SIAH2, MTF1, NAA25, SLC39A10, OPN3, TBC1D4, GCNT2, CCR5, IKZF1, TNFSF15, NUCB2, COX11, MMP1, FOSL2, TUBE1, COX20, GPR3, PIK3R1, FCAR, GPC4, MLNR, GPRIN3, IL17F, HMOX1, CDK5R1, OMA1, KLF5, CHST7, DPYD, BACH2, RUNDC3B, GIMAP4, FILIP1L, IL18, MAX, FOXP1, HIVEP2, ANP32A, SGK1, OPA1, TLR1, TAF12, GIMAP8, LRRC8D, FAM3C, AP1AR, DIPK1A, ITGA6, ESD, NLRP3, VAV3, FABP2, TBC1D9, FHL1, ATG4C, ZNF710, CLEC4E, ADORA2A, TAPBP, ZC3H12A, HSPA4L, TM4SF1, ARID1B, CAMK2D, IL23A, GPM6B, ANKRD22, AVPI1, CRISPLD2, CUTC, KLHL24, SETDB2, DIP2A, CXCL14, CXCL11, LRRC40, FUT8, LIMK1, RBM18, OSM, FAM222A, ZBED2, THBD, TNNT2, SPRY1, STAT4, ARL5B, RAPGEF2, CCDC146, SESN2, MINPP1, EGLN1, ARHGDIA, ZNF280D, PDK4, PLK2, IRF4, CXCR5, EGR2, ATL1, KLK8, TACC2, SPTA1, COMMD8, MEF2D, TIGD7, FLOT1, IFNG, ZBTB38, ASRGL1, ARHGEF28, LBH, TFPI2, CP, MINK1, ZNF281, BTG2, MAML2, TMEM144, CASP5, TSLP, PTGFRN, PLA2G7, PEX5L, CRIP1, OGG1, UST, CACNA1D, WDR7, PABPC1, SERTAD3, AMPD3, POLE2, GCNT1, LPAR1, ST3GAL5, NR4A2, IL12B, GPR171, RALGAPA2, PHTF2, MARVELD1, TPX2, TENT5C, ERLIN1, MARCKS, SIK1, RHOH, NLGN4Y, ACVR2A, PTGS1, TXNIP, CSRP2, CDCP1, PTPN6, EHD1, THRAP3, BMP2K, TNFAIP6, TSPAN5, INPP5F, PDCD1LG2, ACOD1, FCGR2A, CMAS, PLSCR1, PAXBP1, IPCEF1, FAR1, GK5, ALDH1A2, FKBP4, ATF3, CSPP1, ZFYVE9, UBTD2, TNRC6B, CD86, FLI1, STAP1, PIM2, ARHGAP18, DCSTAMP, CTBP1, THEMIS2, BCAT1, ESYT2, DUSP10, CPE, MBNL1, RCL1, RPRD1A, WDSUB1, FOXO3, RND3, NXT2, CCL5, THYN1, ELMO1, BBS10, BAG5, GID4, SOCS1, HS3ST3B1, STAT5B, TSPYL4, ITGB8, JOSD1, RFX3, SLC1A3, ZNF697, METTL21A, DUSP5, SPRY4, IL1B, HBEGF, EHF, NEDD9, PARP8, RHOBTB3, PRDM1, PRMT2, HDHD2, MLKL, LYPLAL1, NEFL, SATB1, TP53INP2, CYSLTR2, AHI1, NR4A3, WNT5A, ANTXR2, BTG1, EZH2, CREBZF, NDUFA5, IFT57, ERCC6, RAB27A, STAT5A, TRIM32, CEP70, B3GNT5, H6PD, SLC15A2, RNF144B, HPS6, UROD, CDO1, FPR3, MASTL, TSPAN33, SLC8A1, SLC25A37, PDZRN3, MAP3K5, CCR7, SLCO4A1, MAP7D1, RUNX2, AREG, DEGS1, CCDC57, PANK1, RBFOX2, MET, ACKR3, ARHGAP25, ZZZ3, GAB3, TLNRD1, MSC, PLK3, RNASE6, STEAP4, TCF4, GADD45B, CCL3, RWDD4, PDE5A, STARD13, TICAM1, PDGFC, CNTNAP2, RIMKLB, NR4A1, MSS51, KIF16B, CETN3, IGF2BP3, PDCD4, TPD52, UPP1, MBTPS2, DNAJB9, FAT3, SLC7A11, CYRIA, SLC25A17, DCUN1D4, CXCL10, IL1A, GREM1, ZNF331, KCNS2, GIMAP2, MAP1LC3A, INTS7, SLAMF8, GPR84, ALPK1, CCNF, TLR10, SLC25A20, KLF4, CXCR6, ARRDC3, NCF1, MAMLD1, CHD7, BCL2L1, BCOR, RAD51C, SRC, VEGFA, KLF7, DYRK3, AWAT2, RCN2

Column: pone.0087201.s004.xlsx-GO_ANALYSIS-Gene_Symbol
Caption: and ubiquitin protein conjugation were identified in subsets III and IV (Figure 5 & **Table S2**)  Statistically significant overrepresentation of selected functional classes and protein families based upon gene ontology (GO) analysis. Tab “GO ANALYSIS” is the underlying data for Figure 5. Explanations of the column headings in Tab “GO ANALYSIS” are: Subset: the subset that the GO term belongs to base on Figure 4; GO Term: the description of the biological processes; P-value: the P-value of the overlap; Gene ID: Entrez gene ID that belongs to the GO Term; Gene Symbol: the gene symbol of the corresponding gene ID.(XLSX)  Click here for additional data file
Genes (218): BTG2, CCDC146, IL1B, SLC11A2, MOCOS, CCL3, PPP1R10, HNRNPD, HSPA4L, PHTF2, TCF4, IL23A, PLA2G7, ITGA6, TMEM144, GPM6B, PRR5L, PARP8, STAT5A, ACBD6, NXT2, EZH2, CSPP1, CDO1, NEFL, DIPK1A, AHI1, MMP14, SLC8A1, KIF16B, RHOBTB3, FKBP4, EVI2B, SLC4A7, NEDD9, PDE3B, EAF2, RIMKLB, CLEC7A, SETDB2, MAP3K5, CCL20, TSC22D3, LRRC8D, SOCS2, PTGFRN, ZFYVE9, NMD3, BCL3, GAB3, TLR1, HDHD2, ALDH1A2, LYPLAL1, CBX5, VAV3, MIA2, CTTNBP2, PLSCR1, TNFAIP8, ANTXR2, SEPSECS, NRP1, FHL1, NLRP3, CD69, HBEGF, GLUL, IL1A, PAXBP1, CIC, TPX2, IL17RB, ATP10A, RPRD1A, TICAM1, IKZF1, RFX3, ANP32A, PTGS1, HMOX1, IL6, TAGAP, ARHGAP25, MITF, ELMO1, MBTPS2, SLC25A17, IL18, IGF2BP3, SCAPER, GCNT1, SLC39A10, CD2AP, RALGAPA2, CDCP1, OSM, CD86, IL12B, STAT4, OLR1, ADORA2A, PDCD1LG2, CHST2, RNF144B, HBP1, THYN1, SPTA1, TNF, SPRY2, ERCC6, VEGFA, EHF, ECT2, BAAT, STAP1, IRF4, NAMPT, TNFSF15, ATF3, PMAIP1, EGR2, ARHGEF28, EGLN1, DAPP1, STAT5B, SNX16, RAB27A, LRRC8C, KLK8, FOXP1, DPYD, KLHL24, CCL5, PDGFC, HR, CLCF1, RPS27A, DUSP10, CAMK2G, CACNB4, POLE2, OPA1, MAX, DUSP6, RUNDC3B, PIM2, ASRGL1, IL17F, ZNF280D, OMA1, THBS1, AMMECR1, MKRN1, IPCEF1, TXNIP, TNFAIP6, PDCD4, NLRC4, SLC29A3, MBNL1, PDE5A, GREM1, TLR10, CASP1, HHEX, ARHGDIA, STX6, IFT57, CHEK2, CHD7, INTS7, NR4A2, ANLN, MAP7D1, SERPINB9, CCR7, CCL8, PIK3R1, CAMK2D, INPP5F, POR, BCL2L1, IFNG, DAB2, MINPP1, TAF12, PGM2L1, OPN3, FRMD4B, CXCL10, IFNAR2, CCDC14, PTPN6, SNTB1, PDK4, GCLC, MLKL, ACTL6A, WDR7, IRAK2, SGK1, AP1AR, GPRIN3, SOCS1, KLF4, BTG1, MERTK, CACNA1D, CXCL11, ARHGAP18, ZZZ3, FUT8, RIOX2, RBFOX2, BCOR, GNRH1, CDK5R1
